Paper: PMC6755906
Gene lists read by software from the paper's tables and supplementary files (Rummagene). Names were converted to human gene symbols, whatever the organism studied; row order is not kept.

Column: NIHMS1516810-supplement-supplemental_table_4.xls-HM-baseline_Excluding_Hidden_20-Gene
Caption: predicted HLA-A*0201-restricted epitopes (NeoAg-SABR library) corresponding to 108 non-synonymous mutations found in the tumor (**Supplementary Table 4**)
Genes (106): AADAT, ABCB5, ADAM15, ADCK1, AHNAK2, AK3, ANKRA2, ATAD5, BRAF, CD96, CHD8, CHKA, COG4, COL5A2, COL5A3, COPS7A, CPVL, CSE1L, DST, DUSP4, DYM, EEF1D, FASTKD1, FHIP2A, FHL2, FLNB, FTSJ3, FZD3, GABRP, GALT, GLI1, GOSR1, HIVEP1, HOOK3, ICE1, ITPR1, KIF1C, KLHL33, LDHD, LGALS8, LRATD2, LRRFIP1, LTBP1, LYST, MCM6, MCMDC2, MT-ATP6, MT-ATP8, MT-ND2, MTOR, NAP1L4, NIPBL, NR2C1, NR3C2, NUMA1, NUTM2B, OSGIN1, PCDHB5, PCDHB6, PER1, PIAS2, PLCD4, PLS1, PLXDC2, POF1B, POLR2M, PPFIA4, PRPF38B, PRRC2C, PTPRK, QSER1, RETSAT, RFTN1, RPF1, RPL13, SETBP1, SLC39A10, SLC39A4, SLC8A2, SMG1, SNRNP200, SPATS2L, SSBP4, STYXL1, SYBU, TACC1, TAOK1, TBCE, TECPR1, TENM3, TENM4, TEPSIN, THOC2, TNS2, TONSL, TTC34, TTN, UBA3, UPF2, USP7, VPS72, ZFHX3, ZMIZ1, ZNF284, ZNF512B, ZNF687
